Source: Rummagene, which extracts columns of genes from supplementary tables. Genes are given as human symbols even where the study used another organism, and not in the table's order.

Genes (18): RPS19 RPS21 RPS23 FAU RPS16 RPS5 PSMD1 RPS29 RPS27 RPS20 RPS17 RPS25 RPS18 RPS26 RPS15 RPS24 RPS28 RPS13
Column: joddd-18-210-s001.pdf-0-Subject_no; joddd-18-210-s002.pdf-0-Subject

Paper: PMC11459084
